Paper: PMC5088589
Source: Rummagene, which extracts columns of genes from supplementary tables. Genes are given as human symbols even where the study used another organism, and not in the table's order.

Column: supp_gr.211284.116_Supplemental_Tables_1-14.xlsx-Sup_Table_12-Unnamed_3
Caption: Supplemental Material
Genes (61): BLK, C8orf74, CLDN23, CTSB, DEFA1, DEFA1B, DEFA3, DEFA4, DEFA5, DEFA6, DEFB1, DEFB103A, DEFB103B, DEFB104B, DEFB105A, DEFB106A, DEFB106B, DEFB107A, DEFB109B, DEFB130A, DEFB134, DEFB135, DEFB136, DEFB4A, DEFB4B, ERI1, FAM167A, FAM86B1, FAM86B2, FAM90A10, FAM90A7, FDFT1, GATA4, LONRF1, MFHAS1, MSRA, MTMR9, NEIL2, PINX1, PPP1R3B, PRAG1, PRR23D1, PRR23D2, PRSS55, RP1L1, SLC35G5, SOX7, SPAG11A, SPAG11B, TNKS, TRMT9B, USP17L1, USP17L2, USP17L3, USP17L4, USP17L7, USP17L8, XKR6, ZNF705B, ZNF705D, ZNF705G

Column: supp_gr.211284.116_Supplemental_Tables_1-14.xlsx-Sup_Table_14-Unnamed_4
Caption: Supplemental Material
Genes (7): AGPAT5, BLK, MTMR9, PRSS55, SLC9A6, TNKS, XKR6
